Gene lists read by software from the paper's tables and supplementary files (Rummagene). Names were converted to human gene symbols, whatever the organism studied; row order is not kept.

Genes (197): ADAM10 ADAMTS14 ADAMTS4 ADAMTS5 ADAMTSL4 ANGPT2 ANXA6 ASPN BDNF BMP1 BMP2 BMP6 BMP8A BMP8B C17orf58 C1QA C1QB C1QC C1QTNF1 C1QTNF6 CCL13 CCL28 CD209 CHAD CHRD CHRDL2 CLEC11A CLEC2B CLEC2L CLEC4F CLEC7A COL12A1 COL13A1 COL15A1 COL19A1 COL1A1 COL1A2 COL21A1 COL25A1 COL28A1 COL3A1 COL4A1 COL4A2 COL4A5 COL4A6 COL5A1 COL5A2 COL5A3 COL6A6 COL8A1 COL8A2 COLEC12 CRIM1 CRLF1 CSF1 CST3 CTSB CTSF CTSG CTSL CTSS CTSV CX3CL1 CXCL14 CXCL2 DCN EDIL3 EFEMP1 EFEMP2 EGFL7 EGFLAM EGLN1 EGLN3 ELN EMILIN2 F13A1 FAM20A FAM20B FAM20C FBLN1 FBLN5 FBN1 FCN1 FGF13 FGF18 FGF22 FGFBP2 FGL2 FREM1 FST GDF15 GDNF GPC4 GPC6 GREM1 HAPLN3 HBEGF HCFC2 HGF HMCN2 HPSE HSPG2 HYAL2 IGFALS IGFBP3 IGFBP5 IGFBP6 IL15 IL17D IL25 IL7 IMPG2 INHBA INHBC ITIH2 ITLN1 KAZALD1 LAMA2 LAMB3 LAMC2 LGI1 LOXL2 LOXL4 LTBP2 LTBP4 MASP1 MASP2 MEGF8 MFAP4 MFAP5 MMP15 MMRN1 MSTN MXRA5 NGLY1 NID2 NPNT NTF3 OIT3 P4HA1 P4HA2 PAMR1 PCOLCE2 PDGFA PGF PLAT PLOD1 PLXNB2 PLXNC1 PLXND1 PRELP PRG4 PRL PXDN PXDNL RELN S100A10 S100A16 S100A4 SCUBE2 SDC2 SDC3 SEMA3E SEMA4C SEMA5B SEMA6A SERPINA1 SERPINB6 SERPINE1 SERPINE2 SERPINF1 SERPING1 SERPINH1 SFRP1 SLIT2 SLIT3 SLPI SPAM1 SPARC SRPX2 SULF1 THBS2 THPO TIMP2 TNF VEGFB VEGFC VIT VWA3B VWA5A VWA5B1 VWA7 VWCE WNT10B WNT2B WNT9A ZFP91
Column: JCSM-12-1214-s001.docx-0-Symbol
Caption: the matrisome was the most significant enriched gene set in the older group (Figure **S1**)  Table S1 Differently regulated matrisome genes between young and older males Figure S1. (A) Gene set enrichment analysis of older vs young using curated C2 canonical gene sets Msigdb. Gene sets were considered enriched with a Benjamini‐Hochberg adjusted p‐value < 0.05 Figure S2 Transcriptional fold change profiles (heat map) of older vs young males of genes sets: A) reactome_autophagy, B) reactome_mitophagy and C) all myosin genes Figure S3. (A) Volcano plot displaying the 1058 DEGs with entrez annotation that were significantly correlated with time spent in moderate‐to‐vigorous physical activity (MVPA) in young vastus lateralis muscle using an p‐value of 0.05 and no FDR correction. <1% of those genes were mitochondrial genes. (B) GO enrichment analysis of genes significantly correlated to MVPA, showing 8 most significantly regulated gene sets. The p‐value was adjusted using the Benjamini‐Hochberg procedure and GO terms were filtered based on 50% overlap in genes  Click here for additional data file

Genes (20): ADAMTS5 ASB12 CTNNBIP1 CYP27A1 DAAM2 DERL1 DMRT2 FAM171A1 KAZALD1 LGI1 MALT1 MYH8 NT5C2 OPRD1 PRG4 RADX SKAP2 STRADB TENM3 ZNF768
Column: JCSM-12-1214.nxml--Symbol
Caption: as genes that encode for neurotrophins, proteins that stimulate nerve and synapse growth (Figure **3**)  Top 20 significantly regulated genes between young and older malesFAM171A1MYH8CYP27A1CTNNBIP1NT5C2KAZALD1RADXDAAM2DMRT2STRADBSKAP2OPRD1ASB12PRG4LGI1ADAMTS5TENM3MALT1DERL1ZNF768

Paper: PMC8517362
